Paper: PMC12629863
Source: Rummagene, which extracts columns of genes from supplementary tables. Genes are given as human symbols even where the study used another organism, and not in the table's order.

Column: CAC2-45-1547-s002.xlsx-Supplementary_Table_S5-Unnamed_1
Genes (1455): ALKBH5, UBAC2, SPTY2D1, IRF2BP2, TMEM109, FLT3LG, MAK16, ALB, C8orf82, SREK1, FOXRED1, LY6D, SND1, DLAT, TCERG1, RUVBL1, DECR2, U2AF1, VDAC2, CDK12, TPRN, HACD2, RBM25, ORC3, EPPK1, ATP5PB, TRA2A, NUP35, ZMYM4, ZNF66, DDX39A, PASD1, ANKRD18A, BRD3, PRORP, CYC1, NFATC2, TOP2B, PCSK6, TSR3, CMYA5, SEC61G, MRPL17, TRIP6, DNTTIP2, PGAM5, RFC4, JAGN1, RPS18, PSMC2, ELOA, CLASRP, EPS8, GTF3C4, NOP16, PPP1CB, TECR, LASP1, SUN2, WNK3, PCBP2, RREB1, TCF20, SNRPB2, HLA-A, H2AC25, SF3B5, PLD1, S100A4, GADD45GIP1, ATXN2L, KCTD3, H2AZ2, TULP1, EIF4A1, ELOB, ATP1B1, AATF, ZNF784, ZNF112, SLC25A5, MAGT1, CEBPB, ALYREF, ADAR, ATXN2, RPL14, FBL, ZNF414, POLR2C, SFSWAP, SRSF9, EEF1G, ZNF638, ELP3, MN1, TTC21B, SNRNP70, NUP98, UTP4, SLC3A2, CHD4, LCE3E, SNRNP200, YWHAZ, RSRC1, LLGL2, MED15, EFHD1, NDUFAF3, ZNF22, CPSF6, SLC25A11, PHRF1, KRT6C, BOP1, RBM26, KHSRP, HSPB1, TEX2, PEF1, CEP41, HOMER3, RAB7A, IQGAP1, ARRB2, TMEM205, MYL9, RPS17, HNRNPAB, OSTC, PCDHGC5, STAG2, SART1, PDS5B, BUD31, ARHGAP17, DDX3X, PRKD1, S100A10, ERLIN2, RBM27, RPRD2, RIOX1, NGDN, SOAT1, RPL36AL, RPL28, UTP23, HNRNPH1, RPS24, INTS5, PPP1CA, ATP5F1C, YWHAE, PCLO, BLOC1S6, THRAP3, TBX18, CBX4, MRGBP, TRIM33, MRPL10, NSUN4, CNOT9, INTS4, LBR, ENY2, ABHD12B, EEFSEC, ZMYND8, MTX1, RPL13A, CUL3, DSC1, STOML2, EIF4A3, PCF11, CANX, UQCR10, PLEC, CDKN2A, TRIM28, GTF2H3, GTF2B, PELO, ATP5PO, IL18R1, HSD17B11, HNRNPH3, MYO18A, PSMC6, ABLIM3, SETD1B, TFAP2C, CFL1, CLASP1, ANXA1, APOA1, MCM3, KRT6A, NHP2, RXRB, ARPC4, TRMT10C, RAB14, RPS28, RPS27, RPS3, DTNB, RPS8, CTNND1, MTDH, MYH9, SIPA1L1, PAXBP1, SEC62, RAB8A, TMPO, SAMD1, NSUN2, S100P, CSNK1D, NFKBIA, ARPC3, FCF1, MIF, HR, RPL22, SREK1IP1, CROCC2, YME1L1, UQCRH, SRP9, FAM110C, GATAD2A, FOXA1, CHAMP1, CMC1, ZSCAN31, NUP58, G3BP1, DSP, HJV, HNRNPA3, SF3B3, NCOR2, TEX14, CHTOP, ITPR3, SNRPE, RBMX2, SERPINH1, SLC25A13, PARS2, RAB5B, RRP15, MTCH2, PRP4K, ATP5MG, ZRANB2, C11orf98, PLEK2, RING1, ABCD3, TJP3, RNF40, EP300, NCKAP1, MAVS, KHDRBS1, GCNT4, DNAJA2, RPS7, REXO4, ZNF316, TLR7, HNRNPC, HDAC1, FOXJ3, PDHA1, SORBS3, GSN, RBBP6, LRRC59, TOR1AIP1, LSR, IMP4, DDX21, CCNT1, ZNF687, WDR82, STAT3, RBBP4, PTRH1, STT3B, AP2S1, MYL12B, HNRNPL, ATP5ME, BUD23, GPBP1L1, ATP2A2, NHERF2, MTA3, NUP85, TRMT112, RPS9, PSMC4, CNOT11, GLYR1, FGD4, S100A14, PC, NDUFA11, THOC1, RBM14, DLST, RPLP1, MED31, PRDM11, SLK, ZNF462, JMJD1C, PTPN23, NOC3L, ANXA2, CLK3, NOC4L, FTSJ3, EIF3CL, TOMM70, SDE2, ZC3HAV1, GRB7, STEEP1, SMARCA5, SLC25A10, RAB10, ZNF580, COX7A2L, PBRM1, TCOF1, FXYD6, RPS3A, KIF2A, ARGLU1, RBBP7, ACIN1, SF3B2, RTRAF, RMP24, CARD6, NCBP1, SUZ12, HSPA8, RNF2, PPP2R1A, BZW1, DDX28, RTN4, U2AF2, DHCR7, AGAP1, ZNF217, LUC7L3, UTP3, RPS6, GTF2F1, LRRC37A3, MAFF, TMEM201, NDUFS7, RPL26, DDX56, RBM47, VRK1, SCAF11, SF3B4, ZNF579, ADAM9, SMARCB1, RPS23, MACF1, NKX6-1, SPTAN1, EXOSC9, FASN, SON, MBNL1, TAOK3, PTTG1IP, TMED2, FIP1L1, LARP4B, SP100, BCAP31, TNFAIP2, PRPF38B, RAC1, SMNDC1, SAP18, RAMAC, HMGN2, PTBP1, PPIG, MT-CO2, POM121C, RPL18A, VWA8, NOP9, KRT81, AMMECR1, UIMC1, SMCHD1, CPT1A, ZNF384, TMA16, RBM17, UQCRB, HSD17B12, BRIX1, PHF3, TP53, CDK7, ILF3, FLOT1, SEC61B, IARS1, DECR1, LAMB3, SAFB2, FASTKD4, POLR2B, NOSIP, TSR1, FLG2, ABCF2, RFTN1, TACSTD2, CSNK2A2, SSR1, HSPA1B, SRSF4, EIF5B, RTN3, SNRPA, DKC1, PCYT1A, ORC5, PPIL1, CCDC59, TRMT1L, PSMD6, MAP7, RPS27L, CCDC86, AP2B1, FAM120B, ZNF146, NFS1, PBXIP1, RPL18, ATP5PD, NBPF8, SNU13, BYSL, RAB21, SLC25A24, PHLDA1, NDUFA5, EIF4G2, RPL36A, SHROOM2, SSR3, MYH14, MCCC1, IMP3, SRRM1, TEAD1, RMND5A, RPL8, MRPS35, DSG1, XPO1, S100A16, NUDT21, POLR1G, ACSL3, RPS16, RFC3, RFC2, CCAR2, PHB1, CPSF7, PHC2, FAM76B, RNF20, RPL11, NCOA5, SLC25A1, RPL24, RBM28, SPIN4, FUS, RAB13, NSRP1, EIF3B, MED25, AP2A1, ZNF765, ZMYM2, SLC1A5, SIRT7, NDUFA9, RAC3, MRPS6, WDR43, KRT2, LUC7L2, RRBP1, ZNF740, BAIAP2, RPS15, ZBTB7B, MCM4, SLTM, RPL4, API5, CBX8, ESYT2, HMGB2, DDX1, GNG12, KRT17, MIS12, DNM2, SRSF8, SNIP1, CORO1C, SRRM2, ZC3H15, CSNK2A1, MVP, SMAD2, HNRNPF, NUP93, PNO1, PIP4K2C, LEMD3, RIOX2, NOP2, ESRRA, ETV6, METTL13, DDX5, MEAF6, NUCLEOLIN, WWP2, MRPL34, ZNF593, ILK, RPL5, PPP1R18, SACK1H, USP22, CSNK1E, COX4I1, HNRNPD, DDX49, LIMCH1, KRT7, CD101, MRPL16, RTKN, DBN1, ZNF281, NUP205, BTF3, TRIM24, EIF4G1, MYOF, KPNB1, MGST1, PPP1R10, RPS5, HP1BP3, RSBN1, TOMM40, SYNPO, CSNK1A1, RPS2, NOL7, FBXL19, RPS11, GATAD1, NEB, WAC, PRPF38A, SSR4, NOL6, NOTCH2, RCC2, TINF2, NUFIP2, G6PD, SP1, DHX15, COX7A2, CCAR1, IMMT, TP53BP1, MECP2, CHD8, ARPC1B, KPLCE, U2SURP, UTP18, SEH1L, PDCD6, LIMA1, CCNH, UQCRC2, NCAPD2, ACTB, RPL19, HNRNPH2, RPL31, ADRM1, KRT14, ZC3H13, SPTBN5, DDX23, FRG1, MED1, GAR1, MRPL45, LIMS1, TJP2, SHKBP1, SEPTIN14, DHX38, CAPNS1, PTPN1, SF3A1, ZNF143, SAMM50, EHD1, SCAF1, BZW2, RANGAP1, KLF16, CDK11B, CLEC3B, YBX1, MRPS18B, NDUFB7, SLC25A4, EIF5A, SF3B1, LETM1, CYFIP1, XPO5, TBL1XR1, PHLDB2, SPINT2, ZNF318, TNPO1, UBA52, H2AC21, WBP11, RBM15, PPIB, ACBD5, BHLHE41, FLNB, MCCC2, SLX9, NDUFB10, RPS10, SIRT6, MRPL39, TAF15, ZC3H18, IRF2BPL, KRT9, PPIL4, CSRP1, PRPF19, SMARCC2, RPS15A, BANF1, SMARCA4, CSTF3, CCDC50, SKI, CAMK2G, HEXIM1, MED24, DNTTIP1, LMAN2, GAPDH, RHOC, C6orf132, AP2M1, ATP1A1, FKBP8, MRPS11, NXF1, ACLY, C1orf174, RPUSD3, HMGN1, TMEM214, SP6, TBL2, SERBP1, SRSF11, SNRPG, H2BC21, RPLP0, MANSC4, ELAVL1, SPCS1, PSMC3, CDK9, PALLD, PPHLN1, TFRC, MPHOSPH10, AKAP9, PHGDH, EIF3E, MFAP1, ARL6IP5, BRD2, PAM16, EEF1A2, INTS3, STK10, MARF1, NOL10, H1-5, KRT18, RRP8, PQBP1, MAX, SAP30BP, MRM2, NFXL1, IBA57, PWP2, HEATR1, PAK4, ERCC3, MED26, KRT10, ZNF671, GLG1, MAP4, REEP5, TOMM6, VAPA, RBMX, CEP350, TFAP2B, RUVBL2, DIMT1, RAB5C, ORC2, CHERP, ZFP3, DDX17, NCLN, HRNR, NOP14, SPRR1B, MTCH1, PDLIM7, PNISR, PARP1, TUBB, ZC3HAV1L, MTHFD1L, PECR, NUP188, PRRC2C, RP9, MICU1, RPS25, BCLAF1, PKHD1, DSG2, SAFB, TXNIP, XRN2, BCAS2, CWC15, ZFPL1, LMNB2, RPL30, RPL36, MAZ, RNF220, HMGA1, MTREX, PCIF1, C1orf122, SRI, RPS26, RRP36, GPATCH8, HSPD1, CBX5, SLIRP, RRS1, IRS1, CC2D1A, C1QBP, NVL, ZNF444, NFYA, SRP54, SRSF3, PTGES, EIF3A, CHD1, PROX1, NIFK, KIF5B, RAC2, ANO2, BRD4, NIPBL, DYNLL1, DHX34, KIN, FAF2, RPL38, TMEM43, PPL, SNRPB, RBM22, PSMD13, SFPQ, EIF2S2, TCEA2, KRT8, CUL4B, INTS6, ALDH3A2, RTCB, RPN1, CENPV, PRRC2A, CRIP2, PDLIM5, RTF2, DDX47, ZFP64, INTS11, LETMD1, RBM33, BLTP1, SNTB2, HDAC2, DSN1, CCDC47, PDS5A, UPF3B, NUP153, CPSF1, CCT6A, DIDO1, DDX18, HK1, PRNP, RAB1B, MRPL44, CFAP20, RBM39, PPIA, RPL7A, GSTK1, DDA1, MYBBP1A, MORF4L1, TFAM, GTF2H4, USP3, ORC4, METAP1, IWS1, SMC3, SIN3A, PRDX1, C1orf35, MKI67, RPL15, BAZ1B, GSK3B, PLCD3, UBR5, SCAF4, DYNC1H1, SPOUT1, RPL10A, GHITM, ABLIM1, EXOSC6, ZNF446, USP7, WDR74, RRP12, RRP7A, MED27, AKAP8, ECPAS, ZNF706, HNRNPM, BUB3, SNRNP27, DAP3, MICALL2, MISP, VASP, SF1, C2CD4C, SNX8, GNL3, MINK1, EGFR, ZC3H11A, RPL17, PCCA, AURKAIP1, ACAD9, RPS29, OCIAD1, UQCC1, TOX4, PHF5A, SF3A3, EEF1A1, ZNF24, KRT16, SRSF10, ACADVL, PRKDC, MSL3, COX6C, DDX19B, DMRTB1, LRWD1, PUF60, NDUFS3, ZC3H11B, MBOAT7, SHROOM3, RCC1, ZNF598, RPL39, OAS1, BDH1, TSPYL5, CDK5RAP1, UTP20, DDX54, IK, HNRNPU, XRCC6, NFKBIL1, TMED4, VEZF1, KRT82, KRT77, SPEM3, WDR18, EZR, RPL3, PLRG1, HNRNPA2B1, PRPF8, TBL3, GRB10, FFAR2, CDC5L, PELP1, SEPTIN2, ACTN4, PKP2, CSTF1, DDX27, TAMM41, NCAPH, RPS19BP1, JUP, CSHL1, SEPTIN9, RPS13, DDX41, H2BC18, CRIP1, ZNF836, AFG3L2, CLTC, RFX1, RBM15B, RACK1, MRPS14, MRPL36, TOMM20, TMEM258, SNRPF, DAD1, OLFML3, CNBP, RAB5A, SPTBN1, MAGI1, TUBA4A, DDX42, PAF1, RAB11A, ZC3H14, PDIK1L, UBXN4, ZNF207, SAA4, SLCO1C1, PICALM, NQO1, ACACA, PHF6, NUMA1, CACTIN, RPL35, DCD, DHRS7B, MRPS7, DTX2, RNF169, RRP1, KDM2A, SRPRB, CTTN, SRSF6, CCT7, CD59, ARID1A, RSL1D1, ACTG2, OVOL1, NELFCD, NKAP, CORO2A, TAOK1, TOP1, LUC7L, NOLC1, ZNF354C, ATP5F1A, SPRR2D, HNRNPA0, SNRPD1, TUBA1A, H2AC20, MATR3, NONO, AAAS, SPATS2L, RXRA, PRRC2B, PHF23, DPF2, SDHA, WARS2, CKAP5, TRIP12, SCN1A, HSP90AA1, DENND2D, CORO1B, LONP2, CWC22, ALPP, MYL6, LAMTOR1, PRPF3, MRPS30, ZNF524, SHPRH, NOL12, HSPA9, PKM, EIF4B, MYO15A, ZNF148, EMG1, PHF20L1, TASP1, MOV10L1, CREBBP, RPL37A, PSMD2, NELFB, RPS14, NPM1, ERBIN, S100A6, KRT19, PPP1R12A, SRRT, LMO7, TP53I11, NDUFS1, TBC1D10A, EVPL, RPS27A, SLC25A6, HNRNPA1, SURF6, WDR3, TRIR, CCDC18, UQCRC1, SUPT16H, ARF4, NUMB, CKAP4, UNC80, SFXN1, ZNF572, UBR4, EMC3, PRPF31, UTP14A, MBNL2, NOP56, MEPCE, CTCF, NEBL, GLUD1, RPL35A, HADHA, NOM1, RAI1, PDLIM2, CAND1, MDN1, ERAL1, KLF4, MIDEAS, TARDBP, OCIAD2, SP3, LRRC41, AP2A2, H1-3, WDR33, GTPBP4, APEX1, AKAP17A, NSMCE2, SPCS2, GTPBP6, NDUFA7, CDC42, SH3BP1, FBXO28, HMGA2, TRPT1, VDAC1, RPL29, NOMO2, HMGB1, RPN2, MORF4L2, GPRC5A, PCBP3, SRSF2, AGPS, KAT7, SYNCRIP, NDUFAF4, SLC25A3, RPS21, PCBP1, SDHB, ZFYVE21, RPL12, PHF1, CPSF4, RPS20, CHCHD3, SVIL, SLC25A12, ERCC6, RSRC2, SSC5D, SLU7, RAN, ZDBF2, EFTUD2, RPL27A, NDUFS5, RBM10, UGT1A6, NDUFA13, SSRP1, H1-10, PRSS35, YY1, PHB2, RPSA, HYOU1, TRIM38, MRPL38, TMED10, SF3B6, CDC42SE1, DCAF13, MRPS18A, SNRPD3, MRPL55, YTHDC1, FHL2, NSUN5, ZC3H8, BST1, SRSF7, PRKCH, CRIPT, TRA2B, ZMYM3, LSG1, DDOST, SNW1, ILF2, ZBTB7A, NOP58, SOX21, STIP1, HSD17B4, SNRPC, ESS2, PRPF40A, SNRPD2, HNRNPK, EYA4, RAB2A, TAX1BP1, TUBA1B, SCAF8, NUP210, UTP6, CWC27, RPP30, SRP14, BMI1, POLDIP3, CCT3, RPL27, RPL7, SEC11A, UQCRFS1, NUP155, NDUFS2, LEMD2, CBLL1, PNN, PLAT, WDR36, LRPPRC, RPL6, PIP, CCDC148, AFDN, YLPM1, HNRNPR, DRG1, HNRNPUL2, EWSR1, RANBP2, EPB41L5, LARP4, BAIAP2L1, SENP2, USP39, GTF2H1, LAD1, GTF2H2, MCM5, CMAS, DDB1, COX20, SNRNP40, PSMD3, CNOT1, GTF2I, S100A13, HSDL2, RBX1, TSC2, RNPS1, RAD21, EIF3H, RPL13, MICOS10, SMC1A, LANCL2, ANXA11, KIAA1191, SIN3B, H1-0, TRIOBP, CBR4, EIF3D, FUBP1, RIT2, ZGPAT, PPIL2, CLDN6, CCNY, MYADM, MLEC, MOGS, TJP1, SUB1, RPL32, FAM162A, CCNL1, DDX6, RRP1B, PLGRKT, KRT5, EIF2S3, PKP3, MRPS34, ZNF787, PES1, HIVEP2, S100A11, SUGP1, BMS1, CXXC1, COX5B, SKP1, ZFR, PSIP1, SYMPK, KRT1, SRSF1, SF3A2, RPL37, YWHAQ, PPP1CC, UQCRQ, RDX, SRSF5, MRPL37, RBM6, MCM7, PHC3, WDR46, PHLDB1, GRHL2, RPRD1B, LMNB1, CLK4, HADHB, ZNF326, TUBB4B, HCFC1, DHX9, RPL23, DLG5, RPS19, TMED9, CBX3, CWC25, SQSTM1, EIF5A2, PPIH, RPL34, ATP5F1B, PRKCI, DLG3, FLOT2, SEC61A1, THOC2, MRPL32, LENG9, STT3A, CNOT12, CDK13, MRPL57, PRRC1, FBXL4, BCL6, MED16, AIFM1, DEK, XRCC5, ACOT8, KRT6B, ZCCHC9, CNN3, SMU1, JUNB, CCNK, PRPF18, TOMM5, NCOA3, MRPL14, EPCAM, ZNF581, NOC2L, ALDH18A1, DIP2B, RBM12B, HDLBP, COX5A, DENND2B, ASPH, TRIM4, ABT1, KLF3, SRPRA, BBS9, DDX46, EPHX1, CSNK2B, PRPF6, EMD, NHSL3, RBM8A, MCM6, STX5, PABPC3, TOMM22, CCDC137, LGALS3BP, FIZ1, RNMT, POLR1D, MICU2, RPS4X, RPL23A, RPL21, PCCB, CD27, SGPL1, TIMM50, MTG1

Column: CAC2-45-1547-s002.xlsx-Supplementary_Table_S10-Supplementary_Table_S10_Kinases_predicted_to_phosphorylat_YY1_at_Ser247
Genes (260): MAP4K5, AURKA, MAP4K4, CHEK1, MKNK2, PRKCB, TGFBR2, TRPM7, AKT3, MYO3A, CIT, MAPK3, MST1, TTK, MAPKAPK5, CDK16, CAMKK1, SBK1, BUB1, RPS6KA5, MAP3K3, HIPK3, CAMK2G, UHMK1, PIM1, CDKL1, CDK6, NEK7, STK33, VRK1, BRSK2, STK38L, FAM20C, CAMK2B, ERN1, DYRK3, MARK3, EIF2AK2, SIK3, PKN2, NEK1, TSSK2, GRK6, TP53RK, PRKDC, CHUK, SMG1, TSSK6, GRK3, CSNK2A2, MAP3K20, AAK1, NEK4, PAK6, GRK1, CDK8, CDK17, GRK5, DCLK2, PRKCE, BMPR1B, MYO3B, CLK4, PHKG1, CHEK2, MAPK1, TLK2, MAP2K1, ROCK1, GAK, LRRK2, IRAK1, NEK9, RPS6KA2, MYLK4, ACVR1B, ATM, NEK3, CAMK2A, STK10, PRKD1, MAPK9, TTBK2, ROCK2, ACVR1, PKN3, DSTYK, DYRK2, MAP3K5, DYRK1A, CAMKK2, GRK2, OSR1, GCK, AKT1, RIPK3, MAPK8, CDK1, WNK1, ACVR2B, PRKCA, HASPIN, MARK4, BRAF, ATR, MELK, NEK6, BMPR2, MAPKAPK3, NEK2, RPS6KA4, PKN1, EIF2AK1, IRAK4, AKT2, PRKX, IKBKB, BMPR1A, PRKCG, SNRK, PAK2, NUAK2, CAMK1G, PLK4, RPS6KA3, SGK3, PIM3, NEK8, SGK1, MAK, NIM1K, SRPK1, NEK5, SRPK3, CDK13, PRKCD, EIF2AK4, STK32C, IKBKE, PRKD3, TNIK, CDK9, PHKG2, MASTL, RAF1, CDK14, MKNK1, MAP3K6, MTOR, HUNK, EIF2AK3, RIPK4, HIPK1, DAPK1, MAP3K2, ACVR2A, PRKD2, SLK, PBK, MAP3K11, MARK1, ULK2, CDK18, STK24, NEK11, PAK1, SRPK2, PRKG2, MAPK11, RIPK1, CLK2, MAPK10, CAMK4, CDK19, GSK3A, CDK12, GSK3B, TGFBR1, TLK1, PAK4, MAP2K5, PRKG1, STK32B, NLK, SIK2, DYRK4, CDC7, DAPK3, MARK2, MOS, STK26, WNK4, DAPK2, CDK4, PLK3, MAP3K10, MAPK7, PASK, TBK1, MAP4K1, PLK1, PAK5, MAP3K15, CAMK1D, CILK1, GRK7, CSNK2A1, PAK3, MAP3K21, RIPK2, CDC42BPA, ULK1, STK3, LATS2, WNK3, MAP3K1, BMP2K, GRK4, NUAK1, CDK2, MAPKAPK2, BRSK1, DYRK1B, TAOK2, CDK3, CDKL5, MOK, MAP3K9, TTBK1, STK11, MAP3K19, MINK1, RPS6KA6, CDK5, CDC42BPB, VRK2, PRKACA, EEF2K, BCKDK, PINK1, MAP2K2, PDK1, CAMK2D, PLK2, CDK10, DCLK1, CLK3, PRKCI, PRKACB, TRPM6, HIPK2, CDK7, PIM2, STK25, STK17A, CLK1, LATS1, HIPK4, MAPK15, TSSK1B

Column: CAC2-45-1547-s002.xlsx-Supplementary_Table_S10-Unnamed_1
Genes (296): PAK1, MAPK11, MASTL, TAOK3, TRPM7, MAP3K3, CDK17, TP53RK, PRKAA1, CSNK1G1, MAP3K10, BUB1, HIPK4, STK24, CSNK1E, CHEK2, MAP3K2, MKNK2, NEK2, EIF2AK2, MAPK13, PLK4, CAMKK2, TTK, PHKG1, TGFBR1, PRKX, DMPK, PRKDC, MAP2K5, FAM20C, DYRK4, WNK1, TTBK1, UHMK1, CDC42BPA, MAP2K1, CSNK2A2, CILK1, MAPKAPK2, HASPIN, TAOK2, PRKACB, IKBKB, MTOR, BMPR1A, SRPK3, PDK1, PDK4, MAPK15, CIT, MYO3B, PIM3, MARK4, MAP4K5, GAK, PRPF4, MAP3K5, WNK3, RPS6KA2, HIPK1, RPS6KA5, IRAK4, CDK5, MELK, MAP3K19, MAP3K9, CAMKK1, CSNK2A1, RPS6KA3, PRKD2, IKBKE, MYLK3, AURKC, HIPK2, SIK2, TRPM6, CHEK1, MAPK9, PAK2, CSNK1G2, MAP3K7, ULK1, PAK3, PASK, EEF2K, SGK1, MAPK7, NIM1K, MAPKAPK5, RPS6KA6, MYLK2, CDKL5, ATM, DYRK2, CSNK1A1, ATR, AKT3, ACVR1B, CDC7, MAP4K4, GRK1, RIPK2, ULK2, CDK9, STK32B, CAMK1D, EIF2AK3, NEK1, RIPK3, PRKAA2, GRK2, MAPK8, RIPK4, PNCK, STK3, CLK1, STK17A, CDK8, PRKG2, MAP3K14, MYO3A, CDK4, STK32C, PRKACA, PRKCB, RPS6KA4, PKN1, CAMK2B, MAPKAPK3, CHUK, TSSK2, PRKCA, SNRK, CDKL1, SLK, HUNK, PRKACG, STK38, CDK16, MAP3K6, MOS, WNK4, BRSK2, BCKDK, BMPR1B, MINK1, PAK5, BRAF, MAPK14, CLK3, CDK13, ROCK1, DSTYK, PRKCZ, MAP3K11, RAF1, CLK4, IRAK1, ACVR2B, AURKA, BMPR2, PRKCD, MAPK10, DAPK2, SIK3, AURKB, NEK7, NEK4, NEK5, CDK3, CDK1, MAP3K8, DCLK1, DYRK1A, GSK3B, STK16, PLK2, TBK1, CAMK2A, NUAK2, MAP2K2, MARK1, NLK, MAP4K1, GRK7, PRKCE, AKT2, RIPK1, GRK4, DYRK1B, CAMK2D, PKN2, MAP3K20, STK26, STK25, MAP3K21, MARK2, STK33, TSSK6, MYLK, NEK6, MAK, MAP3K15, MAPK3, CDK12, SGK3, CDK6, CDK19, PHKG2, AKT1, EIF2AK4, PLK3, PRKG1, NUAK1, CAMK2G, GRK3, CSNK1D, SBK1, OSR1, NEK11, CLK2, PIM1, PRKCH, PAK6, TLK1, GRK6, MAP3K1, VRK2, PBK, MAP3K12, GRK5, MAPK12, MARK3, TTBK2, TGFBR2, RPS6KB2, TAOK1, LATS1, PIM2, DCLK2, CDK2, LRRK2, PRKCQ, DYRK3, STK38L, NEK8, STK10, ERN2, MOK, CDK18, CAMK1, VRK1, MKNK1, ACVR1, PRKCI, STK11, PKN3, GCK, CAMK1G, CDK7, MAPK1, LATS2, MYLK4, CDC42BPB, GSK3A, CDK10, NEK3, PINK1, TNIK, ERN1, CSNK1G3, ACVR2A, DAPK1, PRKD3, SMG1, AAK1, HIPK3, SIK1, PLK1, TLK2, NEK9, BMP2K, PRKCG, PRKD1, PAK4, SRPK2, ROCK2, RPS6KA1, BRSK1, CAMK4, SRPK1, MST1, CDK14, EIF2AK1, DAPK3
